Source: Rummagene, which extracts columns of genes from supplementary tables. Genes are given as human symbols even where the study used another organism, and not in the table's order.

Genes (196): ACTB ACTG1 ADAR AHNAK ARL6IP5 ARPC5L ATP5F1E B2M BBLN BRD2 BTF3 BTG1 CALR CCNI CCNY CD52 CD69 CD81 CELF2 CHMP5 CLK4 CMPK2 CXCR4 CYCS DDIT3 DDX60 DRAP1 EEF1A1 EEF1B2 EEF1G EEF2 EIF1 EIF2AK2 EIF3F EIF3L EIF4A2 EPSTI1 ETS1 FLNA FSCN1 FTL FYB1 GADD45B GIMAP1 GIMAP6 H1-10 H3-3B HERC5 HEXIM1 HLA-A HLA-B HLA-C HLA-E HNRNPLL HOXB2 IER2 IFI44 IFI44L IFI6 IFIT1 IFIT3 IFIT5 IFITM1 IL7R IRF7 ISG15 ISG20 ITK JUNB JUND KLF2 KLF6 LAG3 LAMP3 LHPP LIMD2 LTB LY6E MAF MMP24OS MT-ATP8 MT-CO1 MT-CO2 MT-CO3 MT-CYB MT-ND4L MT2A MX1 MX2 MYC NAA38 NDUFB3 NUCKS1 OAS1 OAS3 PABPC1 PARP9 PIK3IP1 PIM1 PLSCR1 PMAIP1 PNRC1 PPDPF PRDM1 PRR13 PTMA PTPRCAP PXK RAC2 RACK1 RPL10 RPL10A RPL13 RPL13A RPL15 RPL18 RPL18A RPL19 RPL21 RPL22 RPL23A RPL27 RPL29 RPL3 RPL32 RPL34 RPL36A RPL37 RPL37A RPL38 RPL39 RPL4 RPL41 RPL5 RPL6 RPL7 RPL7A RPL8 RPL9 RPLP0 RPLP1 RPLP2 RPS11 RPS12 RPS13 RPS14 RPS15A RPS16 RPS18 RPS2 RPS20 RPS21 RPS23 RPS24 RPS27 RPS27A RPS28 RPS29 RPS3 RPS3A RPS4X RPS5 RPS6 RPS7 RPS8 RPS9 RPSA RSAD2 RUNX3 S100A11 SELENOH SERINC5 SERTAD1 SHFL SHISA5 SLC1A5 SMCHD1 SON SP100 SP110 SRSF7 STAT1 TMSB10 TMSB4X TPT1 TRIM22 TSC22D3 TUBB4B TXNIP UBALD2 UBE2Q1 USP18 XAF1 ZFP36L2 ZNF331 ZNF580
Column: Table1.xlsx-Table_S2_T_cell_DGE_M_vs_C-Unnamed_3; Table2.xlsx-Table_S2_T_cell_DGE_M_vs_C-Unnamed_3

Genes (102): ACTB ACTG1 ANXA1 ARID5A ARPC1B ARPC2 ARPC3 ATG4B BCL3 BICDL1 CBLB CD27 CD3D CD52 CD7 CERS6 CLEC2B CLIC1 CNN2 CORO1A CORO1B COTL1 COX6A1 CYBA DBNL DDX5 DECR1 EIF3F ELMO2 ELOVL1 EMP3 ERN1 ETHE1 GAPDH GMFG GNL1 GPRIN3 H3-3A HLA-A HLA-B HLA-C HSP90AA1 IFITM1 IFITM2 ITGA4 ITGB7 ITM2A JAK3 JCHAIN LY6E MCPH1 MT-ATP6 MT-CO1 MT-CO2 MT-CO3 MT-CYB MT-ND1 MT-ND2 MT-ND3 MT-ND4L MT-ND5 MTHFD2 MYL6 NDUFA12 NOSIP NPDC1 OGT PARK7 PCBP2 PFN1 PGK1 PHB2 PPIA PPP1CA PRCP PRKX PSMB3 PSME1 PSME2 PTPRCAP RAB1B RAC2 RPL17 RPL38 RPS29 RPS4X RPS5 RSL24D1 S100A9 SPCS1 SUMO1 SYNGR2 TMBIM1 TMEM183A TMSB4X TP53INP1 UBALD2 UBE2L6 UCP2 USF2 XRN2 YWHAB
Column: Table1.xlsx-Table_S4_T_cell_DGE_C_vs_C-Unnamed_1; Table2.xlsx-Table_S4_T_cell_DGE_C_vs_C-Unnamed_1

Genes (61): ACTB BRD2 CD52 CD69 CITED2 COX7C CTSW CXCR4 DDIT3 DNAJB1 DUSP1 FOS FOSB GABARAPL1 GADD45B HEXIM1 HLA-A HLA-B HLA-C IER2 IER5L IL7R JUN JUNB JUND KLF2 PNRC1 PPP1R10 PTPRCAP RGCC RPL17 RPL22 RPL23 RPL34 RPL36 RPL36A RPL37 RPL37A RPL38 RPL39 RPL41 RPLP2 RPS20 RPS21 RPS26 RPS27 RPS28 RPS29 RPS4Y1 SRSF2 SRSF3 SRSF7 TMSB10 TNFAIP3 TOMM7 TSC22D3 TUBA1A TUBB4B VIM ZFP36 ZFP36L2
Column: Table1.xlsx-Table_S4_T_cell_DGE_C_vs_C-Unnamed_6; Table2.xlsx-Table_S4_T_cell_DGE_C_vs_C-Unnamed_6

Genes (18): ATP5MF ATP5MG CDK2AP1 EIF4A1 ELOB GNAS GSTM1 HLA-C ITGB1 NDUFA1 RPL31 RPL34 RPL35 RPL36 RPL39 RPLP2 RPS28 YBX1
Column: Table1.xlsx-Table_S6_CD4_Prolif_DGE-Unnamed_6; Table2.xlsx-Table_S6_CD4_Prolif_DGE-Unnamed_6

Genes (384): A1BG ACP5 ACTB ACTG1 ADAR AGBL5 AIM2 ANXA1 ANXA4 APOL3 AQP3 ARHGDIB ARL6IP5 ARPC1B ARPC3 ATP6V0E1 ATP6V1G1 B2M B3GALNT1 BATF BCAS4 BCL11B BCL2 BCL2A1 BCL2L11 BLCAP BLNK BRD2 BST2 BTG1 CALD1 CALR CANX CAPG CAPZB CARD16 CASP4 CASTOR1 CCNI CCNL1 CCR9 CD1C CD247 CD27 CD38 CD3D CD3E CD3G CD52 CD69 CD7 CD74 CD79A CD79B CD80 CD82 CD83 CDKN1A CDKN2D CFLAR CHMP5 CHST12 CIMAP1B CITED2 CLEC2D CMPK2 CMTM7 COMMD3 CORO1A CORO1B COX5A CPT1A CRIP1 CST7 CTSW CTU1 DDIT3 DDX60 DDX60L DHX58 DNAH8 DOK2 DRAP1 DTHD1 DUSP1 EEF1A1 EEF1B2 EEF2 EIF1 EIF2AK2 EIF3K EIF4A2 EIF4A3 ELF1 ELL3 EPHX4 EPSTI1 EZR FAM110B FAU FBXO6 FCGR2B FCRL3 FCRL6 FCRLA FGFBP2 FOSB FYB1 GADD45B GAPDH GAS6 GBP4 GNAS GNG3 GNLY GPI GUCY2C GZMA GZMB GZMM H1-10 H2AX H3-3A H3-3B H4C3 HCST HDAC1 HDIP1 HERC5 HERC6 HEXIM1 HLA-A HLA-B HLA-C HLA-DOB HLA-DPB1 HLA-E HLA-F HRK HSH2D HSP90AB1 HSP90B1 ICA1 ICAM3 IER2 IFI16 IFI27 IFI27L2 IFI35 IFI44 IFI44L IFI6 IFIT1 IFIT3 IFIT5 IFITM1 IFITM2 IFITM3 IGFL4 IL18BP IL32 IRF1 IRF7 ISG15 ISG20 ITGA4 JCHAIN JUN JUND KCNMA1 KIAA0040 KLF10 KLF2 KLF6 KMT2E LAMP3 LAP3 LAPTM5 LGALS1 LGALS9 LIMD2 LPAR5 LTB LY6E LYPLA2 MAGEE1 METTL23 MIF MLEC MOV10 MRPL52 MT-ATP6 MT-ATP8 MT-CO1 MT-CO2 MT-CO3 MT-CYB MT-ND2 MT-ND3 MT-ND4 MT-ND4L MT-ND5 MT-ND6 MTPN MX1 MX2 MYD88 MYL12B NAPA NAPSA NAT1 NEXN NFKBIA NKG7 NME2 NMI NRARP NT5C3A NTHL1 OAS1 OAS2 OAS3 OASL OAZ1 P4HB PARP9 PDIA4 PDIA6 PFN1 PGAP1 PHF11 PLAAT2 PLAAT4 PLEKHG3 PLEKHG7 PLP2 PLSCR1 PNMA5 POU2AF1 PPIB PPM1M PPP1R10 PPP1R15A PRDX2 PRDX4 PRF1 PSMB10 PSMB9 PSME1 PSME2 PTPRCAP RABGGTA RAC2 RACK1 RBCK1 RGS1 RNASET2 RNF125 RNF135 RNF213 RPL10A RPL13 RPL13A RPL14 RPL18 RPL18A RPL21 RPL23A RPL26 RPL27 RPL27A RPL3 RPL32 RPL34 RPL35 RPL35A RPL36 RPL36A RPL37 RPL37A RPL38 RPL39 RPL4 RPL41 RPL5 RPL7A RPL9 RPLP0 RPLP1 RPLP2 RPN2 RPS11 RPS13 RPS14 RPS15A RPS16 RPS18 RPS19 RPS2 RPS21 RPS27 RPS27A RPS28 RPS29 RPS3 RPS3A RPS4X RPS5 RPS8 RPS9 RRP9 RSAD2 RUFY4 S100A10 S100A6 SAMD9 SAMD9L SELL SERPINB8 SERTAD1 SH2B2 SH2D2A SHFL SHISA5 SLFN12L SLFN5 SMAP2 SMARCC1 SMIM14 SNX9 SP100 SP110 SRGN SRPK2 SRSF2 SRSF5 SSPN SSR1 SSR3 STAP1 STAT1 STAT2 SUB1 TAF1D TAGLN2 TAMALIN TAP1 TCL1A TFEC TGDS THEMIS2 TLR7 TMSB10 TMSB4X TNFRSF13C TNFSF10 TNFSF12 TPT1 TRAF3IP3 TRANK1 TRIM22 TRIM5 TRIM69 TSC22D3 TUBA1A TUBB4B TXNIP TYMP UBC UBE2J1 UBE2L6 UBE2N UCP2 USP18 UTS2B VIM VRK2 VTI1B XAF1 XRCC5 YBX3 ZFP36 ZFP36L2 ZMYM5
Column: Table1.xlsx-Table_S11_B_cell_DGE_M_vs_C-Unnamed_3; Table2.xlsx-Table_S11_B_cell_DGE_M_vs_C-Unnamed_3

Paper: PMC11550956
